Gene lists read by software from the paper's tables and supplementary files (Rummagene). Names were converted to human gene symbols, whatever the organism studied; row order is not kept.

Genes (57): AR SLC6A4 SLC6A1 TACR1 ADRA1A CACNA1C PDE5A ADRA2A NR3C1 DRD1 CYSLTR1 EDNRA BDKRB1 SLC5A7 TACR2 TH MAOB CCKBR PDE4A CHRM2 MC4R AGTR2 TACR3 SLC6A3 COMT PGR ADRB2 ESR1 HRH2 MAOA SLC6A2 OPRL1 HRH3 AVPR2 PRRT2 DRD2 CRHR1 CCKAR ADORA3 DRD3 PNMT KCNJ11 ADORA2A CNR1 ADRB1 HRH1 TRHR AGTR1 DRD4 BDKRB2 ADORA1 CNR2 ABAT NISCH NPY1R AVPR1A EDNRB
Column: NIHMS512442-supplement-2.docx-3-Supplementary_Table_4_Biological_targets_inhibited_30_by_AA92593_at_10_uM_2

Paper: PMC3839535
